Source: Rummagene, which extracts columns of genes from supplementary tables. Genes are given as human symbols even where the study used another organism, and not in the table's order.

Genes (9): CAMK1G, CHKB, COMMD2, DOCK10, GABRG2, HDAC4, LRFN5, PHF7, TEAD2
Column: Table_4.XLSX-ASD-related_risk-Unnamed_84
Caption: by fold-change signs x –log10 [p-value]—were positively enriched for ASD-related gene sets (summarized in **Supplementary Tables S4**)  Click here for additional data file

Genes (9): CHRNA7, DHRS3, DPP6, ITPR1, LRP1, PFKP, PPP2R5B, RAI1, SAR1B
Column: Table_4.XLSX-ASD-related_risk-Unnamed_85
Caption: by fold-change signs x –log10 [p-value]—were positively enriched for ASD-related gene sets (summarized in **Supplementary Tables S4**)  Click here for additional data file

Genes (9): BTG1, CIB2, CNN3, EHMT1, FGF9, MACROD2, MAST4, ZMYND11, ZNF25
Column: Table_4.XLSX-ASD-related_risk-Unnamed_86
Caption: by fold-change signs x –log10 [p-value]—were positively enriched for ASD-related gene sets (summarized in **Supplementary Tables S4**)  Click here for additional data file

Genes (9): APC, BTG3, CLN8, CPT2, CTCF, MAOA, NEDD4, PLCL2, STEAP2
Column: Table_4.XLSX-ASD-related_risk-Unnamed_87
Caption: by fold-change signs x –log10 [p-value]—were positively enriched for ASD-related gene sets (summarized in **Supplementary Tables S4**)  Click here for additional data file

Genes (9): ARHGAP24, CLTCL1, DDAH2, FBXO11, INA, MAP2K1, NGEF, RPS2, SPTB
Column: Table_4.XLSX-ASD-related_risk-Unnamed_88
Caption: by fold-change signs x –log10 [p-value]—were positively enriched for ASD-related gene sets (summarized in **Supplementary Tables S4**)  Click here for additional data file

Genes (8): ADARB1, ARX, CNR1, ICA1, MAPK1, NDST1, PAFAH1B2, S1PR1
Column: Table_4.XLSX-ASD-related_risk-Unnamed_89
Caption: by fold-change signs x –log10 [p-value]—were positively enriched for ASD-related gene sets (summarized in **Supplementary Tables S4**)  Click here for additional data file

Genes (8): ADD3, CNTN4, ELAVL4, ESR1, MAP4K4, MAPK3, OSBPL3, SETBP1
Column: Table_4.XLSX-ASD-related_risk-Unnamed_90
Caption: by fold-change signs x –log10 [p-value]—were positively enriched for ASD-related gene sets (summarized in **Supplementary Tables S4**)  Click here for additional data file

Genes (8): CLIC1, CNTN5, ESR2, MARK1, PVALB, SLC17A7, SPEG, ZFYVE26
Column: Table_4.XLSX-ASD-related_risk-Unnamed_91
Caption: by fold-change signs x –log10 [p-value]—were positively enriched for ASD-related gene sets (summarized in **Supplementary Tables S4**)  Click here for additional data file

Genes (8): AFF4, ANKRD29, ASH1L, BCL11A, CNTN6, MBD5, PRDM2, TMEM51
Column: Table_4.XLSX-ASD-related_risk-Unnamed_92
Caption: by fold-change signs x –log10 [p-value]—were positively enriched for ASD-related gene sets (summarized in **Supplementary Tables S4**)  Click here for additional data file

Genes (8): ASXL3, BTAF1, CNTNAP2, CRMP1, LRRC32, MECP2, PCSK1, SRGAP3
Column: Table_4.XLSX-ASD-related_risk-Unnamed_93
Caption: by fold-change signs x –log10 [p-value]—were positively enriched for ASD-related gene sets (summarized in **Supplementary Tables S4**)  Click here for additional data file

Genes (8): CACNB2, CASP8AP2, CNTNAP4, ENTPD3, FCGRT, FRY, MED12, ZNF385B
Column: Table_4.XLSX-ASD-related_risk-Unnamed_94
Caption: by fold-change signs x –log10 [p-value]—were positively enriched for ASD-related gene sets (summarized in **Supplementary Tables S4**)  Click here for additional data file

Genes (8): ATPAF1, CASK, CNOT3, CNTNAP5, HAPLN4, MEF2C, NSF, RRAS
Column: Table_4.XLSX-ASD-related_risk-Unnamed_95
Caption: by fold-change signs x –log10 [p-value]—were positively enriched for ASD-related gene sets (summarized in **Supplementary Tables S4**)  Click here for additional data file

Genes (8): AP2A1, CHD1, CLASP1, CSDE1, CTCF, HIBADH, MEGF11, PELI3
Column: Table_4.XLSX-ASD-related_risk-Unnamed_96
Caption: by fold-change signs x –log10 [p-value]—were positively enriched for ASD-related gene sets (summarized in **Supplementary Tables S4**)  Click here for additional data file

Genes (8): CHD2, CSTF2T, CTNNA3, CYP4X1, MET, MOB3C, NAPB, PPP2R2C
Column: Table_4.XLSX-ASD-related_risk-Unnamed_97
Caption: by fold-change signs x –log10 [p-value]—were positively enriched for ASD-related gene sets (summarized in **Supplementary Tables S4**)  Click here for additional data file

Genes (8): CHD7, CLSTN1, CTNNB1, CTTNBP2, DPP8, MID1, RAB37, SAR1B
Column: Table_4.XLSX-ASD-related_risk-Unnamed_98
Caption: by fold-change signs x –log10 [p-value]—were positively enriched for ASD-related gene sets (summarized in **Supplementary Tables S4**)  Click here for additional data file

Genes (8): CHD8, CTNND2, CUL3, GAD1, JAM2, KCNQ2, MKKS, MYOZ3
Column: Table_4.XLSX-ASD-related_risk-Unnamed_99
Caption: by fold-change signs x –log10 [p-value]—were positively enriched for ASD-related gene sets (summarized in **Supplementary Tables S4**)  Click here for additional data file

Genes (8): ABAT, APBA2, CTTNBP2, DHX29, EIF4G3, NDP, NSF, PTBP1
Column: Table_4.XLSX-ASD-related_risk-Unnamed_100
Caption: by fold-change signs x –log10 [p-value]—were positively enriched for ASD-related gene sets (summarized in **Supplementary Tables S4**)  Click here for additional data file

Genes (8): ABCA10, ADAMTS1, CUL3, DLL1, FSCN1, NF1, PTK2B, TAGLN3
Column: Table_4.XLSX-ASD-related_risk-Unnamed_101
Caption: by fold-change signs x –log10 [p-value]—were positively enriched for ASD-related gene sets (summarized in **Supplementary Tables S4**)  Click here for additional data file

Genes (8): ABCA13, ACTB, BBOX1, CUL7, DVL3, GALNT17, NFIX, PREPL
Column: Table_4.XLSX-ASD-related_risk-Unnamed_102
Caption: by fold-change signs x –log10 [p-value]—were positively enriched for ASD-related gene sets (summarized in **Supplementary Tables S4**)  Click here for additional data file

Genes (8): ABCA7, ACSL5, BAZ2A, CYLC2, EPHB2, IDH3B, NHS, SLC25A12
Column: Table_4.XLSX-ASD-related_risk-Unnamed_103
Caption: by fold-change signs x –log10 [p-value]—were positively enriched for ASD-related gene sets (summarized in **Supplementary Tables S4**)  Click here for additional data file

Genes (8): ACE, ATP2B2, CYBRD1, CYP11B1, FARP1, NIPA1, PEX14, PLXNA2
Column: Table_4.XLSX-ASD-related_risk-Unnamed_104
Caption: by fold-change signs x –log10 [p-value]—were positively enriched for ASD-related gene sets (summarized in **Supplementary Tables S4**)  Click here for additional data file

Genes (8): ACHE, DAPP1, EPM2AIP1, GIGYF2, NIPBL, PTPRT, RAP1GAP, TNFRSF1A
Column: Table_4.XLSX-ASD-related_risk-Unnamed_105
Caption: by fold-change signs x –log10 [p-value]—were positively enriched for ASD-related gene sets (summarized in **Supplementary Tables S4**)  Click here for additional data file

Genes (8): ADA, ANXA6, DDX3X, GTF3C1, H1-2, NLGN3, NOP53, TSPYL2
Column: Table_4.XLSX-ASD-related_risk-Unnamed_106
Caption: by fold-change signs x –log10 [p-value]—were positively enriched for ASD-related gene sets (summarized in **Supplementary Tables S4**)  Click here for additional data file

Genes (8): ADARB1, DDX53, FNDC4, GOPC, MAP2, NLGN4X, SPRYD3, ZC3HAV1
Column: Table_4.XLSX-ASD-related_risk-Unnamed_107
Caption: by fold-change signs x –log10 [p-value]—were positively enriched for ASD-related gene sets (summarized in **Supplementary Tables S4**)  Click here for additional data file

Genes (8): ADCY3, AMPH, CYP2E1, DEAF1, IGSF3, NRXN1, RAP1B, VAMP1
Column: Table_4.XLSX-ASD-related_risk-Unnamed_108
Caption: by fold-change signs x –log10 [p-value]—were positively enriched for ASD-related gene sets (summarized in **Supplementary Tables S4**)  Click here for additional data file

Genes (8): ADK, DENR, GNB1, IGFBP6, ILF2, NRXN2, UQCRC1, YES1
Column: Table_4.XLSX-ASD-related_risk-Unnamed_109
Caption: by fold-change signs x –log10 [p-value]—were positively enriched for ASD-related gene sets (summarized in **Supplementary Tables S4**)  Click here for additional data file

Genes (8): ACTR1B, BCL7B, CHRNA7, CIC, DHCR7, IQGAP2, ITGA6, NSD1
Column: Table_4.XLSX-ASD-related_risk-Unnamed_110
Caption: by fold-change signs x –log10 [p-value]—were positively enriched for ASD-related gene sets (summarized in **Supplementary Tables S4**)  Click here for additional data file

Genes (8): CNKSR2, DIP2A, ELAVL4, L1CAM, MYL12A, NTF3, OGDHL, SLC4A4
Column: Table_4.XLSX-ASD-related_risk-Unnamed_111
Caption: by fold-change signs x –log10 [p-value]—were positively enriched for ASD-related gene sets (summarized in **Supplementary Tables S4**)  Click here for additional data file

Genes (8): CNR1, DISC1, LIG3, LRFN2, MPP1, NTF4, SMARCA2, UBE2L6
Column: Table_4.XLSX-ASD-related_risk-Unnamed_112
Caption: by fold-change signs x –log10 [p-value]—were positively enriched for ASD-related gene sets (summarized in **Supplementary Tables S4**)  Click here for additional data file

Genes (8): DDX3X, DLGAP2, DLGAP4, GALNT9, LGI3, LRP6, OCRL, SERPING1
Column: Table_4.XLSX-ASD-related_risk-Unnamed_113
Caption: by fold-change signs x –log10 [p-value]—were positively enriched for ASD-related gene sets (summarized in **Supplementary Tables S4**)  Click here for additional data file

Genes (8): DHCR7, DLX2, ICE2, IGSF9B, OPHN1, OXR1, PODXL, SCG5
Column: Table_4.XLSX-ASD-related_risk-Unnamed_114
Caption: by fold-change signs x –log10 [p-value]—were positively enriched for ASD-related gene sets (summarized in **Supplementary Tables S4**)  Click here for additional data file

Genes (8): AHI1, DLX6, DRD3, GSK3B, HYLS1, NFIA, NFKBIZ, OTX1
Column: Table_4.XLSX-ASD-related_risk-Unnamed_115
Caption: by fold-change signs x –log10 [p-value]—were positively enriched for ASD-related gene sets (summarized in **Supplementary Tables S4**)  Click here for additional data file

Genes (8): DMD, ELP4, NFIB, OXTR, PLCD1, PPME1, SCAMP5, TRPM3
Column: Table_4.XLSX-ASD-related_risk-Unnamed_116
Caption: by fold-change signs x –log10 [p-value]—were positively enriched for ASD-related gene sets (summarized in **Supplementary Tables S4**)  Click here for additional data file

Genes (8): ADORA3, DMPK, DOP1A, GNAI3, OSBPL8, PAFAH1B1, PNMA6A, STX1A
Column: Table_4.XLSX-ASD-related_risk-Unnamed_117
Caption: by fold-change signs x –log10 [p-value]—were positively enriched for ASD-related gene sets (summarized in **Supplementary Tables S4**)  Click here for additional data file

Genes (8): ADRB2, C1orf162, DMXL2, ELAPOR1, HARS1, KAT6A, PAH, PPM1D
Column: Table_4.XLSX-ASD-related_risk-Unnamed_118
Caption: by fold-change signs x –log10 [p-value]—were positively enriched for ASD-related gene sets (summarized in **Supplementary Tables S4**)  Click here for additional data file

Genes (8): AGAP1, CELSR2, DNER, ENO2, PCDH19, RHOC, RNF38, ULK2
Column: Table_4.XLSX-ASD-related_risk-Unnamed_119
Caption: by fold-change signs x –log10 [p-value]—were positively enriched for ASD-related gene sets (summarized in **Supplementary Tables S4**)  Click here for additional data file

Genes (8): AGAP2, DIRAS1, DNMT3A, NRAS, PDS5B, PITX1, SKIDA1, SLC6A17
Column: Table_4.XLSX-ASD-related_risk-Unnamed_120
Caption: by fold-change signs x –log10 [p-value]—were positively enriched for ASD-related gene sets (summarized in **Supplementary Tables S4**)  Click here for additional data file

Genes (8): ABCG4, AGMO, ATP1A1, DOCK1, FAT1, HEBP2, POGZ, SPAST
Column: Table_4.XLSX-ASD-related_risk-Unnamed_121
Caption: by fold-change signs x –log10 [p-value]—were positively enriched for ASD-related gene sets (summarized in **Supplementary Tables S4**)  Click here for additional data file

Genes (8): AGO1, ANKRD34A, DPP10, NCOA1, PNMA3, POMGNT1, SUFU, TSPO
Column: Table_4.XLSX-ASD-related_risk-Unnamed_122
Caption: by fold-change signs x –log10 [p-value]—were positively enriched for ASD-related gene sets (summarized in **Supplementary Tables S4**)  Click here for additional data file

Genes (8): AGTR2, CCDC25, DPP4, EPHB6, KIF3C, PLTP, PQBP1, TMEM39B
Column: Table_4.XLSX-ASD-related_risk-Unnamed_123
Caption: by fold-change signs x –log10 [p-value]—were positively enriched for ASD-related gene sets (summarized in **Supplementary Tables S4**)  Click here for additional data file

Genes (8): AHDC1, AHI1, CD68, DPP6, MAST2, ME3, PRKX, RO60
Column: Table_4.XLSX-ASD-related_risk-Unnamed_124
Caption: by fold-change signs x –log10 [p-value]—were positively enriched for ASD-related gene sets (summarized in **Supplementary Tables S4**)  Click here for additional data file

Genes (8): ABCB9, AKAP9, DPYD, FAT2, H2AC20, PTEN, SULT4A1, UPF3B
Column: Table_4.XLSX-ASD-related_risk-Unnamed_125
Caption: by fold-change signs x –log10 [p-value]—were positively enriched for ASD-related gene sets (summarized in **Supplementary Tables S4**)  Click here for additional data file

Genes (7): ALOX5AP, ATP1B2, DRD3, HUWE1, PTPN11, SLC12A5, ZNF614
Column: Table_4.XLSX-ASD-related_risk-Unnamed_126
Caption: by fold-change signs x –log10 [p-value]—were positively enriched for ASD-related gene sets (summarized in **Supplementary Tables S4**)  Click here for additional data file

Genes (7): AMBRA1, CAT, CDH22, DSCAM, GNAO1, RAB39B, ZWILCH
Column: Table_4.XLSX-ASD-related_risk-Unnamed_127
Caption: by fold-change signs x –log10 [p-value]—were positively enriched for ASD-related gene sets (summarized in **Supplementary Tables S4**)  Click here for additional data file

Genes (7): ADD1, AUTS2, DST, MCL1, MUC5B, RAI1, SV2A
Column: Table_4.XLSX-ASD-related_risk-Unnamed_128
Caption: by fold-change signs x –log10 [p-value]—were positively enriched for ASD-related gene sets (summarized in **Supplementary Tables S4**)  Click here for additional data file

Genes (7): BBS4, DUSP15, ETNK2, GNAS, KMT2C, RAPGEF4, TTC38
Column: Table_4.XLSX-ASD-related_risk-Unnamed_129
Caption: by fold-change signs x –log10 [p-value]—were positively enriched for ASD-related gene sets (summarized in **Supplementary Tables S4**)  Click here for additional data file

Genes (7): BCL11A, DOCK9, DVL3, INTS11, MFRP, RAB29, RBFOX1
Column: Table_4.XLSX-ASD-related_risk-Unnamed_130
Caption: by fold-change signs x –log10 [p-value]—were positively enriched for ASD-related gene sets (summarized in **Supplementary Tables S4**)  Click here for additional data file

Genes (7): BRAF, CAMK1G, DOCK3, DYDC1, FSTL1, MYO1E, RELN
Column: Table_4.XLSX-ASD-related_risk-Unnamed_131
Caption: by fold-change signs x –log10 [p-value]—were positively enriched for ASD-related gene sets (summarized in **Supplementary Tables S4**)  Click here for additional data file

Genes (7): CIC, DYDC2, DZANK1, NR3C2, PRKCE, RIMS3, RNF114
Column: Table_4.XLSX-ASD-related_risk-Unnamed_132
Caption: by fold-change signs x –log10 [p-value]—were positively enriched for ASD-related gene sets (summarized in **Supplementary Tables S4**)  Click here for additional data file

Genes (7): CEBPB, CNTNAP2, DYRK1A, GCN1, PTK7, RNF135, SERTAD4
Column: Table_4.XLSX-ASD-related_risk-Unnamed_133
Caption: by fold-change signs x –log10 [p-value]—were positively enriched for ASD-related gene sets (summarized in **Supplementary Tables S4**)  Click here for additional data file

Genes (7): ACACB, CNTNAP2, CNTNAP4, EFR3A, RPE65, RPH3A, S100A10
Column: Table_4.XLSX-ASD-related_risk-Unnamed_134
Caption: by fold-change signs x –log10 [p-value]—were positively enriched for ASD-related gene sets (summarized in **Supplementary Tables S4**)  Click here for additional data file

Genes (7): AMPD1, DDX24, DHPS, EHMT1, EPAS1, NAXD, RPGRIP1L
Column: Table_4.XLSX-ASD-related_risk-Unnamed_135
Caption: by fold-change signs x –log10 [p-value]—were positively enriched for ASD-related gene sets (summarized in **Supplementary Tables S4**)  Click here for additional data file

Genes (7): AMT, ATP6V1E1, DNAH5, EIF3G, RPL10, STRN4, TYMP
Column: Table_4.XLSX-ASD-related_risk-Unnamed_136
Caption: by fold-change signs x –log10 [p-value]—were positively enriched for ASD-related gene sets (summarized in **Supplementary Tables S4**)  Click here for additional data file

Genes (7): ANK2, CDK2AP2, EIF4E, ESRRG, FBH1, PITPNM2, RPS6KA3
Column: Table_4.XLSX-ASD-related_risk-Unnamed_137
Caption: by fold-change signs x –log10 [p-value]—were positively enriched for ASD-related gene sets (summarized in **Supplementary Tables S4**)  Click here for additional data file

Genes (7): ANXA1, EDNRB, ELAVL2, GIMAP8, LMO7, RAPGEF4, SATB2
Column: Table_4.XLSX-ASD-related_risk-Unnamed_138
Caption: by fold-change signs x –log10 [p-value]—were positively enriched for ASD-related gene sets (summarized in **Supplementary Tables S4**)  Click here for additional data file

Genes (7): APBA2, ELAVL3, IL10RB, INTS6, JPH4, MAPK8IP2, SBF1
Column: Table_4.XLSX-ASD-related_risk-Unnamed_139
Caption: by fold-change signs x –log10 [p-value]—were positively enriched for ASD-related gene sets (summarized in **Supplementary Tables S4**)  Click here for additional data file

Genes (7): APBB1, CALR, ELP4, IRF2BPL, MYCBP2, SCN1A, SLC22A17
Column: Table_4.XLSX-ASD-related_risk-Unnamed_140
Caption: by fold-change signs x –log10 [p-value]—were positively enriched for ASD-related gene sets (summarized in **Supplementary Tables S4**)  Click here for additional data file

Genes (7): APH1A, DPYSL2, EN2, LRFN2, RNF41, SCN2A, TP53BP2
Column: Table_4.XLSX-ASD-related_risk-Unnamed_141
Caption: by fold-change signs x –log10 [p-value]—were positively enriched for ASD-related gene sets (summarized in **Supplementary Tables S4**)  Click here for additional data file

Genes (7): APP, EP300, HIVEP1, LRP2, MARK1, SEMA5A, STAT3
Column: Table_4.XLSX-ASD-related_risk-Unnamed_142
Caption: by fold-change signs x –log10 [p-value]—were positively enriched for ASD-related gene sets (summarized in **Supplementary Tables S4**)  Click here for additional data file

Genes (7): AR, EP400, GSTP1, HSP90AB1, MDN1, SEZ6L2, VAMP2
Column: Table_4.XLSX-ASD-related_risk-Unnamed_143
Caption: by fold-change signs x –log10 [p-value]—were positively enriched for ASD-related gene sets (summarized in **Supplementary Tables S4**)  Click here for additional data file

Genes (6): ARHGAP15, EPC2, FARSA, FBXL19, RAB3IL1, SGSH
Column: Table_4.XLSX-ASD-related_risk-Unnamed_144
Caption: by fold-change signs x –log10 [p-value]—were positively enriched for ASD-related gene sets (summarized in **Supplementary Tables S4**)  Click here for additional data file

Genes (7): ARHGAP33, CNIH4, ERBIN, HCN2, MTUS1, OBI1, SHANK2
Column: Table_4.XLSX-ASD-related_risk-Unnamed_145
Caption: by fold-change signs x –log10 [p-value]—were positively enriched for ASD-related gene sets (summarized in **Supplementary Tables S4**)  Click here for additional data file

Genes (7): ARHGAP5, ARVCF, ASAP3, ERG, NOTCH1, SHANK3, SLITRK5
Column: Table_4.XLSX-ASD-related_risk-Unnamed_146
Caption: by fold-change signs x –log10 [p-value]—were positively enriched for ASD-related gene sets (summarized in **Supplementary Tables S4**)  Click here for additional data file

Genes (7): ARHGEF10, CLDN5, ERMN, KLHL22, NDEL1, NUAK1, SLC22A9
Column: Table_4.XLSX-ASD-related_risk-Unnamed_147
Caption: by fold-change signs x –log10 [p-value]—were positively enriched for ASD-related gene sets (summarized in **Supplementary Tables S4**)  Click here for additional data file

Genes (7): ASPM, CABIN1, CABP1, ESR2, OR10Z1, PARP14, SLC25A12
Column: Table_4.XLSX-ASD-related_risk-Unnamed_148
Caption: by fold-change signs x –log10 [p-value]—were positively enriched for ASD-related gene sets (summarized in **Supplementary Tables S4**)  Click here for additional data file

Genes (7): ATP6V0A1, CNTNAP5, ESRRB, MAPK1, PDCD1, SLC6A4, TIPARP
Column: Table_4.XLSX-ASD-related_risk-Unnamed_149
Caption: by fold-change signs x –log10 [p-value]—were positively enriched for ASD-related gene sets (summarized in **Supplementary Tables S4**)  Click here for additional data file

Genes (6): CS, ETFB, EXOC6B, PNPLA7, RAB31, SLC6A8
Column: Table_4.XLSX-ASD-related_risk-Unnamed_150
Caption: by fold-change signs x –log10 [p-value]—were positively enriched for ASD-related gene sets (summarized in **Supplementary Tables S4**)  Click here for additional data file

Genes (7): ASS1, EPHX1, EXT1, PPP2R5D, PPP6R2, RTL10, SLC9A6
Column: Table_4.XLSX-ASD-related_risk-Unnamed_151
Caption: by fold-change signs x –log10 [p-value]—were positively enriched for ASD-related gene sets (summarized in **Supplementary Tables S4**)  Click here for additional data file

Genes (7): ATG7, CFLAR, FABP5, RANBP2, REEP1, SBF1, SLCO1C1
Column: Table_4.XLSX-ASD-related_risk-Unnamed_152
Caption: by fold-change signs x –log10 [p-value]—were positively enriched for ASD-related gene sets (summarized in **Supplementary Tables S4**)  Click here for additional data file

Genes (7): AP1B1, ATP10A, BTG1, CIBAR2, RP1L1, ST8SIA2, TUBG1
Column: Table_4.XLSX-ASD-related_risk-Unnamed_153
Caption: by fold-change signs x –log10 [p-value]—were positively enriched for ASD-related gene sets (summarized in **Supplementary Tables S4**)  Click here for additional data file

Genes (7): ATP2B2, CNTNAP1, FBN1, ITPKB, KMT5B, SCUBE2, SYNGR1
Column: Table_4.XLSX-ASD-related_risk-Unnamed_154
Caption: by fold-change signs x –log10 [p-value]—were positively enriched for ASD-related gene sets (summarized in **Supplementary Tables S4**)  Click here for additional data file

Genes (7): ATP6V0A2, C12orf43, CACNA1I, COMT, FBXO33, STARD9, TBR1
Column: Table_4.XLSX-ASD-related_risk-Unnamed_155
Caption: by fold-change signs x –log10 [p-value]—were positively enriched for ASD-related gene sets (summarized in **Supplementary Tables S4**)  Click here for additional data file

Genes (7): ATP8A1, FBXO40, SASH1, SNAP47, TBL1XR1, TBX1, TNRC6B
Column: Table_4.XLSX-ASD-related_risk-Unnamed_156
Caption: by fold-change signs x –log10 [p-value]—were positively enriched for ASD-related gene sets (summarized in **Supplementary Tables S4**)  Click here for additional data file

Genes (7): APOE, ATRNL1, EP300, FEZF2, TECTA, TMEM169, TRIO
Column: Table_4.XLSX-ASD-related_risk-Unnamed_157
Caption: by fold-change signs x –log10 [p-value]—were positively enriched for ASD-related gene sets (summarized in **Supplementary Tables S4**)  Click here for additional data file

Genes (7): AARSD1, AHNAK, ATXN7, FHIT, TERF2, TSC1, ZC3H7B
Column: Table_4.XLSX-ASD-related_risk-Unnamed_158
Caption: by fold-change signs x –log10 [p-value]—were positively enriched for ASD-related gene sets (summarized in **Supplementary Tables S4**)  Click here for additional data file

Genes (7): ACO2, ASCC2, AVP, FMR1, PGBD5, TLK2, TSC2
Column: Table_4.XLSX-ASD-related_risk-Unnamed_159
Caption: by fold-change signs x –log10 [p-value]—were positively enriched for ASD-related gene sets (summarized in **Supplementary Tables S4**)  Click here for additional data file

Genes (7): AVPR1B, FOXP1, PI4KA, RAB34, TRIM9, TSPAN4, TTN
Column: Table_4.XLSX-ASD-related_risk-Unnamed_160
Caption: by fold-change signs x –log10 [p-value]—were positively enriched for ASD-related gene sets (summarized in **Supplementary Tables S4**)  Click here for additional data file

Genes (7): AZGP1, DICER1, FOXP2, RUNDC1, SELENON, TUBA1A, UNC80
Column: Table_4.XLSX-ASD-related_risk-Unnamed_161
Caption: by fold-change signs x –log10 [p-value]—were positively enriched for ASD-related gene sets (summarized in **Supplementary Tables S4**)  Click here for additional data file

Genes (7): BAIAP2, BST2, FRK, PCNX1, RNMT, TUBGCP5, URB1
Column: Table_4.XLSX-ASD-related_risk-Unnamed_162
Caption: by fold-change signs x –log10 [p-value]—were positively enriched for ASD-related gene sets (summarized in **Supplementary Tables S4**)  Click here for additional data file

Genes (7): AGT, BAZ2B, CHD8, GABRA4, GABRD, UBE3A, USP45
Column: Table_4.XLSX-ASD-related_risk-Unnamed_163
Caption: by fold-change signs x –log10 [p-value]—were positively enriched for ASD-related gene sets (summarized in **Supplementary Tables S4**)  Click here for additional data file

Genes (7): BCL2, CDH18, GABRB3, SEC23A, UPF3B, ZFHX3, ZIC2
Column: Table_4.XLSX-ASD-related_risk-Unnamed_164
Caption: by fold-change signs x –log10 [p-value]—were positively enriched for ASD-related gene sets (summarized in **Supplementary Tables S4**)  Click here for additional data file

Genes (7): ACOX2, BDNF, FAM89A, GALNT13, RTN2, TRPC4AP, UPP2
Column: Table_4.XLSX-ASD-related_risk-Unnamed_165
Caption: by fold-change signs x –log10 [p-value]—were positively enriched for ASD-related gene sets (summarized in **Supplementary Tables S4**)  Click here for additional data file

Genes (7): ADAM33, ADNP, BIRC6, GALNT14, RPS19, UNC13A, VIP
Column: Table_4.XLSX-ASD-related_risk-Unnamed_166
Caption: by fold-change signs x –log10 [p-value]—were positively enriched for ASD-related gene sets (summarized in **Supplementary Tables S4**)  Click here for additional data file

Genes (7): ADAMTS9, BRINP1, DIDO1, GAS2, IFI35, MAP1S, VPS13B
Column: Table_4.XLSX-ASD-related_risk-Unnamed_167
Caption: by fold-change signs x –log10 [p-value]—were positively enriched for ASD-related gene sets (summarized in **Supplementary Tables S4**)  Click here for additional data file

Genes (7): ADCY9, C15orf62, CDH12, EEF1A2, GATM, VIM, YWHAE
Column: Table_4.XLSX-ASD-related_risk-Unnamed_168
Caption: by fold-change signs x –log10 [p-value]—were positively enriched for ASD-related gene sets (summarized in **Supplementary Tables S4**)  Click here for additional data file

Genes (6): AFM, DIPK2A, GIGYF1, PKNOX2, RIN2, SNPH
Column: Table_4.XLSX-ASD-related_risk-Unnamed_169
Caption: by fold-change signs x –log10 [p-value]—were positively enriched for ASD-related gene sets (summarized in **Supplementary Tables S4**)  Click here for additional data file

Paper: PMC9978779 (part 2 of 5)
